Paper: PMC10350061
Gene lists read by software from the paper's tables and supplementary files (Rummagene). Names were converted to human gene symbols, whatever the organism studied; row order is not kept.

Column: media-3.xlsx-Table-Gene
Caption: of skeletal muscle were found, associations with several disorders of the skeleton were identified (**Supplementary Table 2**)
Genes (11): SEPTIN7, SEPTIN10, ANAPC4, TRAF7, WNK1, PDE4D, SEPTIN9, RUVBL1, ANAPC10, SEPTIN2, HOMER3
